Paper: PMC7566453
Source: Rummagene, which extracts columns of genes from supplementary tables. Genes are given as human symbols even where the study used another organism, and not in the table's order.

Column: fcaa104.nxml--Epilepsy_localization
Caption: The clinical characteristics of the 25 patients are summarized in **Table 1**  Clinical characteristics of the patient cohort and antiepileptic drug treatment on admissionRTLCLTRFROFLFLPOLCP
Genes (5): LPO, KLHDC2, LTF, LTA, POMT1
